Paper: PMC7066794
Source: Rummagene, which extracts columns of genes from supplementary tables. Genes are given as human symbols even where the study used another organism, and not in the table's order.

Column: 12944_2020_Article_1217.nxml--Upregulated_Gene
Caption: After data normalization and removed of batch differences, a total of 643 genes, including **1**  All of 20 common upregulated differentially expressed genes between the groups of CAD or IS and controlLog fold changeJUNATF3BRE-AS1CCNL1CXCL2CXCL8EGR1G0S2IER3IL1BNAMPTNR4A2OSMPPP1R15APTGS2RGS1SAMSN1SOCS3TNFTNFAIP3
Genes (19): SAMSN1, CXCL8, PPP1R15A, RGS1, OSM, NAMPT, EGR1, PTGS2, NR4A2, IER3, TNFAIP3, TNF, ATF3, SOCS3, IL1B, G0S2, CXCL2, CCNL1, JUN

Column: 12944_2020_1217_MOESM1_ESM.docx-0-Gene
Caption: manufacturer’s instructions. The resulting cDNA was used as a template for RT-qPCR. Supplementary Table **2**  Additional file 1 : Table S1 KEGG pathways and GO function enrichment analyses of twenty common upregulated-DEGs. Table S2 PCR primers for quantitative real-time PCR
Genes (6): SOCS3, CXCL8, TNFAIP3, TNF, GAPDH, JUN
